Gene lists read by software from the paper's tables and supplementary files (Rummagene). Names were converted to human gene symbols, whatever the organism studied; row order is not kept.

Genes (776): TMC5, NUMB, RGPD8, ACMSD, DRC4, GAB2, MSH4, SUMF1, TTLL1, ATP6V1C2, TNFRSF25, PHACTR2, OR2T10, FLVCR1, EXT2, RBL2, EPHX4, FBLN7, IGFL4, DPY19L2, CCDC68, DRC8, WDSUB1, C1QTNF7, C9orf72, VPS53, PLEC, CDHR1, EPHA10, MAPDA, WWOX, CCDC85A, LRRC8B, TIGAR, ESYT3, ASAH1, LSM6, CRTAC1, RBBP8NL, GAA, SLC35F5, TARS3, RNASEL, LDHAL6A, DCDC2C, PLA2G12A, HLA-DQB1, TAF1B, TDRD5, DNAH6, NOL4L, AMPH, AKAP11, CCDC93, FAM114A2, SUSD4, HM13, SKAP1, CFAP206, SNAI3, ANKMY2, TRABD2A, ZNF714, XKR9, CCZ1B, PZP, CCDC57, GPR171, MYOM2, TTC23, ZNF846, PRSS3, ZNF682, WFDC10B, GPR135, FIGN, AS3MT, TMEM163, GNB3, ALS2, RUNX1, GAL3ST2, CCDC66, MGAM2, FARP2, HELB, ERBIN, SLC35A1, TIE1, ZFHX3, KLRC1, RIPK2, ZBTB4, ZNF420, ATAD3C, CDRT4, PPFIA3, COMMD10, SPINK9, GPR161, CSGALNACT1, ATP8B1, LRRC1, PKP4, DENND5B, PPM1A, DYNC1I2, PPIP5K1, MCOLN2, TAP2, PDPK1, GNMT, KITLG, HLA-A, EPB41L5, ALG6, BOC, HLA-DQA1, ARL14EP, MYADML2, RSRP1, TTN, C3orf52, NTN4, TNN, CCDC171, IFT88, SEC16B, CLMB, TRANK1, LARS1, TRPM3, PTPN2, KIF25, SCIMP, C9orf153, DENND2B, LRTM3, BAAT, PXYLP1, KCNIP4, CFHR4, C11orf42, CLIC5, MYO5A, TOGARAM2, GDA, NUDCD1, DPH1, ZBTB1, ADK, AGAP9, CALD1, TTC21A, NOTUM, NPIPA5, INSL6, LCN15, SKAP2, SLC6A7, ZNF544, GREB1, ZNF519, MCHR2, EFCAB5, MAPK12, USP22, PDZD7, RASSF5, SLC9C2, RNF114, COL6A2, FRAS1, MYH10, SMYD4, ZRANB3, GSTP1, LMBRD1, C10orf95, PRSS55, KRABD2, PUS10, REELD1, TRIM44, BKGD, SPIDR, SMUG1, ZNF135, CD24, SDCCAG8, RHOJ, NEK1, COBLL1, GLDN, CDC7, ZKSCAN1, CFAP119, GREM1, RBM6, NAP1L1, PCNX1, RNF175, EMC2, SFI1, GRAMD1C, COL5A2, HIGD1C, NOL6, DEAF1, PCNX4, CFAP210, GET1, CDK10, CLEC18C, MKKS, LCA5L, C1GALT1, HERC3, USP40, RNF212, APIP, SLC38A11, VWA5B2, LEFTY1, RSPH3, ANKRD27, ZNF429, SMO, PDZRN4, PTGIS, GFPT2, CHRNA5, CALHM6, RAD51C, TMPRSS7, PILRB, ZDHHC11, SVIL, WDR27, MSC, ABO, NPIPB3, FANCA, CALML4, COLEC11, MUC20, ELFN2, USP49, SERP1, IGLL1, ARFGEF2, DSCC1, NMRK1, ZNF638, TMEM220, CLEC18A, SLC9A8, VAV3, KRT31, LINS1, TBCE, RAB27B, PARP8, RALGPS1, C5orf34, CCDC88B, GREM2, P2RY14, TBC1D26, FOXN2, PHC2, NRG4, ITGA9, NAF1, HSD17B13, HSPA12A, PGM2L1, LIAT1, C20orf203, MAP2K5, TRPV2, TNS1, PDGFRL, MERTK, NPIPB4, CPA6, ERAP2, MYO6, LYSMD4, GSDME, TVP23C, CTSS, DSE, CCDC125, MKNK1, MGAM, PLA2G4C, STPG1, RPN1, DNHD1, HLA-DQA2, DYNLT5, ZNF565, ATG10, CCDC7, PIWIL2, ZNF320, ACOT1, FEZ2, POLE2, SIRAL2, MAK, TSPAN2, IL10RB, MARK3, GSTO2, CIMIP5, RAD21L1, SPARCL1, ANKRD7, PDLIM4, CCDC82, LY6G5C, PACRG, GDF7, LDB3, ZNF736, STAT4, DAPK2, CLNS1A, FAM184B, SEC22A, MOV10L1, TPM2, FAM120AOS, ZNF623, DIMT1, ANAPC4, DHX8, FOCAD, PPA1, PTPN12, TCTA, PDE5A, TRMT10B, FAM227A, ST6GAL2, UBE2E2, CCDC122, DHX35, SLC67A1, KANSL1, ELMOD1, CKAP2, PACS1, YIPF7, SPPL3, GIGYF1, SORL1, CRYL1, IQCJ-SCHIP1, GMCL1, INPP5B, SPTSSB, ZNF100, FAS, DUSP16, AXDND1, CABCOCO1, EIF5A, DENND10, LDHC, SERINC5, CENPP, HLA-DPA1, SCRN3, ZSCAN5A, MEFV, FREM3, RPS26, GCC2, MUSTN1, CCDC163, ITPR2, NRG1, TBC1D3D, IQANK1, PHLDB3, ARL17B, FREM1, LYPD6B, TTC12, SPDYE1, PAK1, ZNF490, ASXL3, ZP3, METTL24, FPGT, FAM241A, FAM120B, SACK1H, SLC5A4, CRYGA, MAP1LC3A, C2orf80, GRK4, SLC7A6OS, IQCN, ZNF772, SPATA1, KIAA2012, ZNF680, LRRC37A, TDRD6, PEAK1, IFT46, DEMA1, CDK18, MAEL, FZD6, NUDT12, CFAP100, FBXO7, VWDE, FTCD, NME9, ROBO3, RABL2A, NBPF3, CRHR1, WDR11, FBXO27, TTPA, POMZP3, RPS6KA2, NPHP3, TPBG, CCDC158, CDKL1, SEPTIN2, POLR1A, LRRC2, SUN1, CCDC40, ZDHHC21, CDON, ANKEF1, ESR1, CCDC32, RUNX2, SLC30A10, NLRP2, SEC31B, FBXO42, METTL21C, PDGFC, CAPN12, NOB1, SPATA6, ZNF365, PRSS51, RNF31, LATS1, MRE11, BTBD16, MEIKIN, ASPN, AMY2B, GCNT1, BSPRY, MTBP, TRHR, GLB1, MBD5, PSMB5, TRIM47, ZSCAN18, DNAH17, COP1, OPN4, GYPB, ARL17A, GUCA1C, FN3K, OR2T11, PPFIBP1, EPRS1, LYSMD2, SLC35G2, CPNE8, RFPL3, CAV3, RESP18, MVB12B, UBE2G1, PWP2, SCGB2B2, TIPIN, SERPIND1, PCDHA9, CLHC1, LYVE1, CNKSR1, RFPL2, FTCDNL1, SLC68A1, ITGB3BP, SRA1, CRISPLD1, XRRA1, CHAD, C15orf40, RHAG, HLA-B, CAPN9, ARPC3, LEKR1, GJC1, MRGPRF, TARS1, EOGT, SMARCAD1, VCAN, SCN1A, ASAH2B, CFAP300, CD200R1, POFUT3, TDO2, TXNDC15, NUP42, TNNI3K, ZFAND3, SNX19, RNF168, ST3GAL6, SCART1, DNAJA4, LPA, PHACTR4, ENPP5, RHD, EEF1AKMT3, NAPRT, GOLGA6L10, RIT2, MYSM1, KCNH5, RABGEF1, ARHGEF26, ZKSCAN3, ZDHHC20, ULBP2, CCDC148, CA8, ACOT8, TTC5, DIPK1A, SAXO2, RGS6, ICA1L, NOMO1, DNAI3, HLA-DRB1, CPNE4, P2RX7, PNPLA7, ALLC, AGBL3, EBPL, CRHR2, ATRAID, EXOC3, LMO7, PLEKHD1, IL12RB2, PILRA, TRMT10A, YTHDC2, NKAIN3, PDC, MOK, SLC13A1, DNAH7, POFUT1, LMO1, PPHLN1, RAPGEF4, EFHB, MRAS, APOLD1, LIN28B, GOLGA8B, LGI4, ST6GAL1, THSD7A, ADGRV1, NPIPB2, TRIM69, DNAJC24, TMEM150C, SCN7A, KNOP1, CRELD1, STK38L, DBF4B, ZFPM2, TOM1L1, MDH1B, SNX8, ADGRF4, ZNF589, FUT2, UBAC2, SLC37A1, NSF, SYT14, ZNF266, COL6A1, STON1-GTF2A1L, GTF2H5, SLC44A5, LGALS3, TDRD9, PDXDC1, GSAP, PPFIA1, HLA-DOB, KLHL23, SDK1, ACYP2, HLTF, INPP1, MPP2, ASAP3, PPIL6, NTAQ1, GGCT, ART3, CBLN3, ZNF566, CD53, ATOSB, LRRC37A2, EIF3E, SLCO4C1, ZNF253, ZNF559, RIBC2, DNAH5, CPAP, SCFD1, WBP2NL, ANKRD18B, CFAP46, MPPE1, HLA-DMA, NPIPB9, KLRD1, FAIM, ALMS1, RWDD2B, KLHDC4, LRP2BP, KANK3, CHL1, DPY19L4, INTS10, SPEF2, ADAM32, SEC24D, PREX1, PLEKHS1, EFCAB13, ZC2HC1A, LSS, METTL27, ADD3, COMMD6, GPR63, ZCWPW1, OPN5, EML6, NAPG, ARPC5, LRFN5, ABCA4, HLA-C, PDIA6, ZNF670, DNALI1, UCHL3, PIGZ, ATG14, HLA-DMB, PM20D1, ZNF37A, HLA-DQB2, TBC1D3, HEATR3, DDX11, GALC, INVS, CERS3, PCM1, GUCA1B, GLB1L3, CCDC15, FAM162B, RMI2, NLGN1, CCAR2, COL28A1, ATP9B, PRB1, GABRG1, HSPB7, RNASEH2B, TEX30, FLCN, NSL1, RTKN2, STRC, B3GALT5, ATP6V1E2, MARVELD3, NRCAM, SIGIRR, FAM153A, APPL2, TBC1D3L, SH3D19, SYT13, PLA2G7, TTC3, MIA2, EFCAB7, CWF19L1, SPATA7, MGRN1, ZSCAN26, ADGRL2, SEC23B, USP36, CCZ1, DCAF13, PKD1L1, ZNF98, SCAPER, PRPH2, ERICH1, XYLT2, ECM2, HLA-DPB1, GLIPR1, ZNF786, GLIPR1L2, IQCJ, STX6, COL21A1, ZNG1B, GSTM3, LY6H, CDK6, ROR2, PLEK, CERS5, RRP15, ORC4, GBE1, SLC46A3, SPMAP2L, SAPCD2, CARMIL1, RNASET2
Column: media-2.xlsx-Data_S15-L4_IT

Genes (1079): FAS, CCDC110, ZNF107, ALPK1, SLC22A10, FAM153A, CCSER1, ASPN, ARPC3, GAA, INPP1, RWDD4, CHRNA5, NBL1, EED, TTC21A, PUS10, STMP1, CRLF3, PPA1, APIP, CCDC88B, MAPDA, LGI4, ZNF793, SNAI3, ERO1B, LIN28B, MRGPRF, CLIC5, POLR2J2, MUC20, CDR2, CCDC66, TDO2, POFUT3, TIMM23B, TPH2, ALS2CL, NAGA, DDX4, SLC67A1, ARL14EP, SPEGNB, GSTO2, DYNLT5, WDR11, MROH6, CLBA1, SUSD4, AARD, TVP23C, SCAPER, CDKL2, RFPL3, SEC14L1, PYGL, RIPK2, LSM6, SLC5A4, NMRAL1, HSD17B13, TCEA3, C10orf95, GPX3, ERCC2, BAAT, LARS1, ZNF266, RANBP3, CLEC2D, DUSP16, DENND10, SFMBT1, NIBAN1, NES, AGAP9, GREB1, GRM7, CCDC171, CTSO, PAK1, CLEC18A, DHX35, NANS, GALNT18, CABCOCO1, SNRPF, XRRA1, VAMP1, CAST, WARS1, LY6G5C, TRPV1, DYNC1I2, RBM6, TAF11, STPG1, C9orf153, GPR137B, ZNF566, MYCBP, CWF19L1, HID1, CIMIP5, SYNE1, PAPPA, SLC35D1, SEPTIN2, CA3, ALG6, MGRN1, PLCH1, TRPV2, CLPSL1, C11orf42, ZBTB1, TBCE, TBC1D26, DNHD1, ZNF8, ZNF559, FLYWCH1, SLC9C2, MYADML2, STX8, CLNS1A, SMO, DEMA1, SPDYE1, ATG10, RMI2, ZSCAN26, CFAP206, NEK11, GPR171, COL11A1, AKAP11, CCDC163, DCAF13, SNX19, POC5, SULT1A4, CAMKK2, UPF3A, GLB1L3, NTN4, EXOSC3, ANKDD1A, TARS3, TEX10, ZNF471, BSPRY, DYDC2, PZP, ADRA1A, PLA2G4C, SERPIND1, LYSMD4, CCDC68, GCNT1, ETV7, LCLAT1, UNC79, POLK, MAEL, IGHMBP2, ZNF552, CEP104, TNS1, HLA-C, C3orf52, ZKSCAN3, ZBED11, DSE, MBTPS1, MICALL2, TMPRSS11A, INPP5B, DHRS11, FAM120B, ZNF365, CNKSR1, GEMIN6, CCNB1IP1, FLOT1, HELB, PILRB, SH3YL1, GLB1, CLMB, CABP1, KIAA0825, ARFIP1, HLA-A, INVS, GPR161, NOX4, SLC52A1, PTGR2, AFG2A, CFAP92, PTDSS2, ART3, MXRA7, POLD3, OPN4, PLA2G7, ZNF708, ZSCAN5A, UBXN2A, GAS2, BORCS5, STAU2, DEAF1, CFHR4, PTGER3, IL7, RPL12, FRK, RBBP5, SPATA7, THEM6, VAMP8, RRP15, RGS12, PDE5A, LRGUK, IFT88, GMCL1, ZNF589, PIGZ, ZSCAN18, MYO6, AGBL3, EIF5A, TSPAN2, PCM1, LDHAL6A, CROCC, CFAP46, PRSS55, ALMS1, LEKR1, NPIPB12, DENND5B, HK2, RUNX1, EFCAB13, ULK4, IKBKE, REELD1, SEPTIN7, NHLH2, KANK3, ADAT2, SH3D19, SEC31B, P2RX4, PACS1, CHAD, TSPAN17, NPIPB9, SLC22A25, FREM1, FABP5, TPH1, KCNIP4, CCDC32, ZDHHC21, TRIM16, CCDC25, BBS9, AKAP13, NT5C3A, HLA-B, PLAC8L1, DNAH5, TDRD6, SMUG1, TAP2, LXN, RNF213, METTL24, SPDYE2, SACK1H, FAM228B, INSL6, BCAS4, ASAP3, RSPO3, GLIPR1L2, IRGM, CELA2B, HLTF, CDK19, GALNT3, STUM, C1GALT1, CCDC7, BET1L, ZCRB1, CENPP, TSHR, CRYL1, LSG1, TMBIM4, EXOSC6, LRP2BP, PRRC2B, APOLD1, TBC1D3D, CCDC93, NPIPA1, FPGT, TRMT10B, WASHC4, RIBC2, SPATA6L, DHFR, FAM114A2, QTGAL, ADGRL2, GREM1, CHL1, SPEF2, HORMAD1, BKGD, HLA-DRB1, POLE2, PDZRN4, STK39, ANKEF1, PLXDC2, RABL2A, HLA-DQB2, GSTM3, CFAP43, PDLIM2, ATG14, AEBP2, NUP42, UCHL3, PCDHA9, GPRIN3, PLCXD3, ZNF30, SYT14, ZNF726, KRR1, TBC1D3, SIRAL2, PDGFRL, MFAP3, FHOD3, CEMIP, SH3GL2, NUDCD2, RSPO4, FBXO7, SLC35A1, FAN1, TMC5, PPIL6, ATP8B1, FOXN2, FBXO27, IGFL4, TARS1, CRYBG3, CCDC158, ADD3, FBLN7, HARS1, TRIM69, BTBD16, FTCDNL1, NCK1, SLC7A6OS, ST6GAL1, ITGB3BP, PRKCH, RARRES1, MORC3, B4GALT5, ANKRD44, ACOT1, LDHC, NOB1, PPIL3, SCRN3, LMO7, LEFTY1, ZNF100, ZNF304, ANKRD18B, DNALI1, ZNF786, SNX8, MOV10L1, XXYLT1, ATP9B, SAXO2, FOXRED2, RNASEL, TMEM80, CKAP2, F11R, CTSZ, NPIPB2, KANSL1, CDC16, CAPS, BIN3, P2RY6, ALS2, NRG4, ZNF501, CDK6, SYNPR, ANKRD26, ANKFN1, CNGB3, DDX55, DNAH7, C12orf60, CPNE4, GNB3, P2RY14, GOLGA8A, KIAA2012, PRLR, SERPINB9, SLC44A5, FAM171A1, PLEKHD1, ST6GAL2, VPS9D1, LRRC37A2, B4GALT6, ZDHHC20, TRMT10A, FHAD1, GALM, TTC5, WDR17, ZNF880, DRICH1, PCDHB9, RNF157, MASP2, ACMSD, SYNGR1, ADH5, SKAP1, PHACTR4, SKAP2, CCDC57, MGAM, TRIM33, KIAA0930, EXTL3, CYP2D6, ARL17B, CDRT4, PKD1L1, NOL6, LRRIQ3, SMIM10L1, ZFPM2, COMMD6, TTC23, PIWIL2, ICA1L, GRAMD1C, TTC12, BHMT, LSM7, KRTAP5-11, RPN1, ZNG1B, C9orf57, LRIG3, MKNK1, FAM184B, MTHFR, CCZ1, HERC3, KCNMB2, ANKRD27, RRP12, ERICH1, EVI5L, AQR, TMPRSS11D, LRFN5, TGS1, SPATA6, SEPTIN12, CAMLG, STRC, SPARC, KLRC1, ZNF124, DBF4B, RRP1B, SNRPA1, RPGRIP1L, KNOP1, NPIPB3, RRP7A, UAP1L1, TTC3, EFCAB7, XYLT2, IGSF11, MERTK, ITPR2, CDON, TDRD9, TULP4, DPH1, ZNF728, UBAC2, ASAH1, METTL21C, NUDT12, SPTSSB, LATS2, THSD7A, RHD, CBFA2T2, ACER3, TOM1L1, PDE3B, ADAMTS8, DNAJC16, LRRC37A, LCA5L, GOLGA6L9, RGPD8, LATS1, ZNF730, ZNF736, MARK3, COP1, CNTNAP4, OR3A3, CCDC125, ADK, CEP164, PTPN12, ZP3, HLA-DPA1, HLA-DOA, NR2C1, KTN1, NEK1, KLRK1, NBPF3, CYP4Z1, HLA-DPB1, CCZ1B, TDRD5, MRAS, ANKRD7, ASB18, TNNI3K, ZNF718, IQCN, SCART1, ORC4, SPMIP7, MTAP, DPP6, ANKK1, ENTPD3, RAG2, PDIA6, CFAP210, RNF212, TIPIN, FAM227A, GOLGA8B, GAL3ST2, ADAM32, LCN15, DAPL1, ALG8, ENPP5, FSD2, NDRG4, NPHP3, RNASEH2B, ZNF593, WDR27, TRIM44, HLA-DMA, PRPSAP1, PAXX, BOC, SLC12A8, USP40, SLC12A5, DCDC2C, EEF1AKMT3, SHROOM3, RXFP1, SH2B2, SYCE2, CFTR, ZNF91, PLEKHH2, MICB, DDX11, HLA-DMB, TRAM2, OR2T11, AASDH, DRC4, RASSF5, POMC, FARP2, ZNF682, PDZD7, SVIL, TSPAN4, GSAP, NLRP2, RFPL2, PPHLN1, CPAP, FITM1, UBP1, XKR9, HSPA12A, PTCHD4, DIRAS3, ZFYVE27, SLC46A3, TANGO2, SHCBP1, COL28A1, YJU2, NSF, TYW5, GCSAML, STAT4, PHLDB3, PNISR, AACS, CCDC180, DIMT1, SHF, ATAD3C, SYT10, CRYBG1, ZNF714, GUCA1B, NOMO1, SLC30A10, FANCA, ITGB3, NFKBIZ, NQO2, OCLN, LY6D, PDPK1, GAS2L1, RSRP1, CABYR, SIGIRR, SHB, FAM3C, HLA-DQB1, TSLIG3A, GOLGA6L10, MEIKIN, CCDC77, DSCC1, DIPK1A, ZNF670, SHOC1, GGCT, PGBD1, LSS, MYOM2, MVB12B, GET1, ASCC3, MAP2K5, PM20D1, ATP8B4, EEPD1, THAP4, UMAD1, CRYGA, TNS2, OR2T10, RRAS2, NAPG, FN3K, ZC2HC1A, PLXNA4, EBPL, ZNF490, ZNF254, QPCT, SNX16, ATP6V1E2, EFCAB5, SYBU, TMEM50B, CALCB, AVPR1A, DENND2B, PAX8, SUSD1, MRLN, MCF2L2, SLC35F5, ZNF117, EFHB, GCFC2, SLC37A1, NBPF1, ZNF534, MPPE1, N4BP2, ZNF263, ZNF783, FRA10AC1, CA8, C2orf80, WDSUB1, TAFA2, GP6, ANKMY2, FAM81B, ZDHHC11, UBE2Q2, MOV10, DNAJA1, FAM162B, TXNDC15, TBCK, DNAH17, DNAJC24, SPATA1, MSH3, AFAP1, METTL27, PLEC, ERBIN, MXD3, DRD4, ABHD6, GLDN, CDHR3, CDHR1, RWDD3, ZFP30, MPHOSPH10, RAB1A, EPB41L5, SEC16B, ANKRD65, TYW3, C1QTNF7, ZCWPW2, ZNF253, MRE11, CD24, PHOSPHO2, RWDD2B, FAIM, KCNJ13, CASQ1, CCHCR1, C17orf75, CYP7B1, SHTN1, TPM2, L3HYPDH, WSB1, ZSCAN31, PRSS3, PPIE, ANAPC4, PRRX1, SLC35D4, SCFD1, COL24A1, SLC28A2, FOCAD, EXT2, GNMT, TOGARAM2, ZNF260, ZNF860, LDB3, FAM120AOS, ALOX15, STXBP3, C9orf72, COL6A1, PDE4C, ADAMTS19, STIM2, RBL2, SAPCD2, BMPER, RMC1, RPS26, AXL, GFPT2, TMEM26, ERGIC3, ASB8, LPL, SLC7A9, CAPRIN2, MISP3, ARSB, COMMD10, ASAH2, NAPRT, CDK5RAP3, MAP1LC3A, CCBE1, MLIP, PXYLP1, NUMB, TIGAR, CRHR1, MORN1, PFKFB2, MSH4, SRA1, ZNF496, PREX1, IQCJ, LRPAP1, CD46, DDX6, MYRFL, PNPLA7, ASRGL1, RNASET2, PSMB5, CARD19, IQANK1, AXDND1, ADAMTSL3, NMRK1, DNAAF4, FEZ2, POU5F1, FILIP1, IGLL1, PPFIBP1, TAF1C, SNED1, GAB1, DRAM2, TC2N, NPIPB4, HMGCLL1, RNF175, DPY19L2, FUT8, WDR91, CCAR2, ZNF623, MAPK12, ARMC9, ERAP2, PRPH2, DCDC1, MAN2A1, CCDC82, NALCN, NPIPA5, SLC6A7, SLC36A1, EIF3E, CTSS, USP22, EEF2K, P2RX7, HDDC2, DNAJB14, CHI3L1, SRP54, CENPO, MIS12, LRRC2, ODF2L, LIMK2, DDX59, ZGLP1, STOX1, KLRD1, MYBPC1, PKM, PEX6, CENPK, OGN, ATP7B, CDK10, CAPN9, SCN1A, IPMK, CERS3, IL10RB, MYSM1, OGFR, DAPK2, HTRA4, GTF2H5, RESP18, TBC1D7, EGLN3, VWDE, LINS1, RASSF8, APTX, ZNF14, PELI2, FRAS1, GAB2, GJC1, MGAM2, CRB3, PAPSS2, MDH1B, SLC4A7, ZSCAN23, SNRNP25, ROR2, GRM8, COLEC11, ZNF451, TRAF3, SLC68A1, CDC7, PLEKHG5, MCPH1, SPTLC1, SKIC2, TNN, ABHD3, ROBO3, GALC, CHURC1, PTPN9, SLF2, PRB1, CCDC141, TMPRSS7, PACRG, CD53, CFAP119, LLGL1, RHOJ, SPINK9, FTCD, PIGP, WASHC3, INTS1, SCGB2B2, CDC42, ZNF429, METTL22, CCDC40, AAGAB, OSCP1, CLHC1, GRK4, RAD21L1, EYA3, SEL1L2, SEC22A, CKS2, SESTD1, PDXDC1, ESRRB, ARHGAP32, PSMD13, SUPT3H, ALLC, LYVE1, TBC1D1, ZFYVE19, PCBP3, HLA-DOB, WBP11, ASB14, ESR1, PSG5, POGLUT1, DAB1, SMIM19, MRI1, C1QTNF6, LGALS3, DNAAF1, RALGPS1, ZFHX3, VPS53, HLCS, EXOC4, RGS14, TNFSF8, SWAP70, MIA2, KLHDC4, CCNY, ZNF208, CPLX1, ARL17A, CD83, HNRNPD, WNT4, LRRC8B, EIF4E, ZNF667, ACYP2, ZKSCAN1, ST3GAL4, RFWD3, ADAM28, SPIDR, DYNC2LI1, CSGALNACT1, ZNF320, PDLIM4, SUMF1, UBLCP1, CATSPERB, CERS5, POMZP3, ZNF565, FAM177A1, KMT2C, TEKT3, PWP2, IQCH, LPIN1, DPY19L4, SLC9A8, ATF7IP2, SPAG1, TIFA, ITIH4, AEN, ZNF846, ECM2, SLC3A1, RABGEF1, PCDH15, KIF25, ZNF83, EIF2AK3, LIAT1, WWOX, HLA-F, B3GAT1, ZNF292, LRRFIP2, KRABD2, GALNT8, WBP2NL, ZNF37A, ABO, POLI, ADGRV1, ZNF502, ZNF544
Column: media-2.xlsx-Data_S15-L5_IT

Genes (8): NTN4, SIRAL2, MAP2K1, ST6GAL2, CRYBG3, ANK1, NMRK1, XRRA1
Column: media-2.xlsx-Data_S15-L5_6_NP

Genes (37): HLTF, COMMD6, XKR9, DPH1, VWDE, ATG10, NAPG, TDRD5, DEMA1, CLIC5, XRRA1, NMRK1, KLHDC4, NAPRT, ACTL6B, RBL2, KNOP1, INPP1, CCDC32, SCAPER, SPATA7, RPN1, DGKH, ITGB3BP, SIRAL2, NPIPB2, PAPSS2, LCN15, HSD17B13, SNX8, ATP8B4, TP53I13, CDHR1, TIMM23B, DDX11, APIP, PILRB
Column: media-2.xlsx-Data_S15-L6b

Genes (100): VWDE, COMMD6, NPIPB2, PILRB, ADGRV1, CCDC88B, APIP, DRC4, ZSCAN26, KIAA1958, HSD17B13, MERTK, FAM163A, XKR9, EFHB, TOGARAM2, DYNC1I2, XRRA1, MYOM2, DEMA1, DEAF1, ZNF100, MYSM1, TDRD5, LRRC37A, CCDC32, IGFL4, SIRAL2, NRG4, CRYBG3, MAEL, SCAPER, CCDC93, PXYLP1, DNM3, B4GALT1, PCNX1, ITPR2, SPATA7, ADK, DDX11, LINS1, GAB1, ABO, RIBC2, NAPG, CENPP, GLIPR1L2, ATG10, RWDD2B, ZNF503, BTC, ALLC, PLEKHH2, RUNX1, NEK1, ZDHHC21, TMPRSS7, INPP1, CCDC163, DNAH7, DPH1, TTC3, NAPRT, ZKSCAN1, SNX8, KNOP1, HLA-DPB1, RRP15, FTCD, ARL17B, EVI5L, KCNT1, MSH4, SESTD1, ATP8B4, BOC, ZNF273, LRRC37A2, KANSL1, NMRK1, PNPLA7, RPS26, COLEC11, CLHC1, TERT, KLHDC4, CERS5, ITGB3BP, RNASEH2B, RPN1, FOCAD, FPGT, EEF1AKMT3, GET1, RIMS1, RHOJ, GSTO2, ZNF429, PRSS55
Column: media-2.xlsx-Data_S15-L6_CT

Genes (953): TRMT10B, ZNF774, PLXND1, WBP2NL, MCF2L2, DCDC2C, PI15, PKP4, KDM1B, HLA-B, ADGRV1, ERAP2, MTURN, CAPN9, PELI2, TMPRSS7, CNKSR1, ZNF544, FOCAD, DPH1, LYSMD4, PNPLA7, FAM162B, ZNF551, PPM1A, CFAP210, DIP2B, DLC1, APTX, TBC1D1, ERCC4, CDK10, DNHD1, MTHFR, FN3K, FOXN2, PEX2, ZNF98, RRP15, ECE1, SMUG1, SLC9C2, CCDC163, ZNF593, DYNC2I1, HLA-F, PLAC8L1, LRRC2, MEIKIN, ZNF490, ARL17A, FAM184B, DZANK1, HMGN3, RASA3, LSM6, TRAF3, AAGAB, MUC20, ADCY2, XYLT2, THEM6, BSPRY, ITPR2, FHOD3, SPEF2, PAK1, ZNF34, CRELD1, PPHLN1, FRA10AC1, GOPC, ST6GAL1, C3orf52, WDSUB1, PCM1, SNRPF, MKNK1, C20orf203, KPNA5, TARS3, VWDE, CCDC171, MSH4, CFAP46, CCDC93, IFT88, OGN, MYH15, VPS53, ZNF718, BDH2, HSPA12A, MOB3B, GCNT1, NLRC3, MOB3C, POLD3, TXNDC15, SVBP, CARD19, CDC16, ECM2, ITIH4, STXBP5L, ADAMTSL3, CCDC170, P2RX7, ZNF208, ZNF304, HLA-DMA, NOL6, LRFN5, HEATR3, DBF4B, TAS2R43, XKR9, SAT2, SUMF1, SCAPER, STRC, CCDC32, PCDHA9, B3GALT5, SUSD1, POC5, RIOX2, STXBP3, SNX19, CRYM, LCA5L, CRHR1, TMA16, CCDC122, SLC44A5, ASB5, SCGB2B2, SPIDR, CSGALNACT1, EEF2K, ZNG1B, CEP164, AGAP9, EAF2, C2orf76, ASAP3, FAM163A, TMEM272, SLC7A9, SRSF10, NALCN, ZNF589, DNALI1, RIBC2, MAEL, ZNF738, COL6A1, AGAP5, ZNF30, TTC12, TRIM16, CCDC158, STT3B, GLB1, PALM2AKAP2, TPM2, NUDCD2, CD164, CDK5RAP3, SPTSSB, CCDC25, TMEM150C, NAA80, MICB, PEAK1, CYBRD1, TAF1C, CDON, RABL2A, UPK3B, ADAT1, EFCAB13, ZBTB4, MYOM2, DENND3, FBXO27, SMIM10L1, SNX8, MIA2, HAPLN2, MGRN1, PLA2G4C, RBL2, MAP1LC3A, FAM120AOS, MAP2K5, ANKRD7, DENND2B, ZNF100, LEPROT, ANKAR, STPG1, PDE4B, POMZP3, MAN2A1, URB1, PTGER3, SNAI3, TAGAP, PDIA6, TSPAN2, LRRC37A, ANKFN1, NPIPA1, ZNF566, STX6, FAM114A2, NQO2, PLEKHH2, DSCC1, ZNF846, METTL27, TRAPPC6B, ACYP2, NT5C3B, ATP6V1E2, PSMD13, RAB3C, AMPH, ITGA9, TDRD5, EEF1AKMT3, MALRD1, ZNF559, TDRD6, CD36, ZCRB1, QTGAL, TMEM50B, RNASEL, GUCA1B, MYO9B, JAM2, SRR, MAK, CACHD1, EIF3E, LRRC8B, P2RX6, SLC29A3, PSCA, PIP4K2C, KLHL23, RGPD4, GIGYF1, PHTF1, SNX15, EPCAM, TRPC4AP, ANAPC4, RWDD2B, GSAP, NPIPB2, CDK6, ZNF266, ANKDD1A, PDE5A, CKAP2, BMPER, INVS, SH2D6, SEC22A, CA1, ANO7, INPP1, DRICH1, ARFIP1, FTCD, ZNF805, PRSS55, TBC1D7, EXOSC6, FADS3, PLD1, TBCE, RAD21L1, WASHC2A, RMI2, FARP2, CCAR2, YJU2, KCNMB3, ICA1L, PIDD1, PHOSPHO2, PKD1L1, NPIPB12, SLC38A10, DRC4, TYSND1, RPS26, SLC6A7, NES, ZNF292, RFX6, SERINC5, HLA-DOB, DHRS11, KRABD5, PBX3, TMPRSS11D, RFPL2, GAL, APOLD1, SLC67A1, DALRD3, GALM, FBXL7, FRAS1, RHOJ, SAPCD2, SEL1L2, ERCC5, ZDHHC21, SPTLC1, GPR83, TYW1, TTC28, GOLGA4, TTC9C, PAX8, ZNF501, GINS3, ANKMY2, FANCA, IL33, XRRA1, HIPK4, LIAT1, SWAP70, THUMPD3, ZNF251, NOMO1, NPIPB4, NAPG, MDH1B, C2orf80, CD274, CFAP119, DNAH5, NUDT12, PILRB, EYA1, IGFL4, SPINK9, CARD18, COLEC11, ZNF660, HLA-DQB1, ASAH1, PTGER2, ZNF37A, ARMH1, LEKR1, PPP2R3A, COL5A2, GNB3, FMNL3, SLC15A2, NEK1, ME1, ALPK1, CCDC141, POLE2, PXYLP1, ST6GAL2, CDC7, SLC12A8, ZNF534, COL28A1, MYSM1, LDHC, SRA1, GGH, VPS4A, TNNI3K, EVI5L, SCART1, POFUT3, PLEKHG5, SPATA1, LATS1, TTC13, ROR2, ANKRD27, CHKB, P2RY14, SHF, CCDC7, ZKSCAN1, SERP1, C9orf153, TDRD9, THBS2, GSTO2, SPATA6, EXOC2, FILIP1L, ZNF273, INTS1, SLC35F5, PTPN21, NPIPB9, CLNS1A, DNAJC24, C10orf95, MAST4, ARMC3, CDO1, SH2B2, YEATS4, OPN4, PYROXD2, ALG8, CHRNA5, KCNN4, PBRM1, ZNF708, DPY19L2, BORCS7, NLRP2, CCDC66, DCBLD1, TNFRSF25, GAL3ST2, FLCN, ANKRD26, BEND6, TIGAR, ALG6, SPCS3, RNF175, SNX18, STOX1, ALMS1, KLRB1, YIPF7, LCN15, SNX16, DYNLT1, UNC79, RPS6KA4, INSL6, WDR11, OR2T11, ANKEF1, TMEM213, DSE, AFF1, PDLIM4, SEC23B, ZSCAN18, NMRK1, DCHS2, AASDH, TC2N, ULK4, NOTUM, ELAPOR1, ZNF519, HLA-C, NDRG4, SKAP2, GNMT, DENND10, TOGARAM2, SIPA1L1, CD53, INTS10, CCDC88B, GAA, PRB2, DNAJA4, FBLN7, RUNX1, SMO, NUP42, EPB41L4A, SCFD1, ZNF565, TCEA3, ATP8B4, P2RX4, COL12A1, PTGR2, WNK1, RSRC2, NBPF1, NBPF3, ATG14, LEPR, SERPIND1, KRR1, TIMM23B, BTBD16, GOLGA8A, BBS9, CENPP, ARL14EP, FTCDNL1, SYT10, TOP3B, FREM1, ATG12, SHTN1, ZNF107, ONECUT2, CCHCR1, KLHDC4, ZNF682, CERS3, PIGP, FRMD6, LIMK2, ADK, ZNF253, CENPO, FMN2, GREB1, LMBR1, FAM171A1, GGCT, MPP7, GLT8D1, TUSC1, ZNF800, HLCS, HSD17B13, COL18A1, PSRC1, LRP2BP, MYADML2, PRR16, EPB41L5, SUPT3H, TMEM80, METTL21C, STEAP2, MCPH1, NBAS, RPGRIP1L, GTF3A, HLA-DRB1, ENPP5, ZSCAN31, PUS10, PASK, ANKRD6, GTF2H5, PEX6, SH3GL2, ADAM32, PWP2, MOV10, RCAN2, RIOK3, AVPR1A, PZP, CCDC57, SLC30A10, TBC1D26, TSLIG3A, CHSY3, ZNF135, KTN1, CLHC1, CYP7B1, SACK1H, CAMLG, PIGZ, PDXDC1, GPR180, SIGIRR, NAALADL2, NPIPA5, MYO1D, POLK, PIK3CD, CFAP206, CHAD, RPN1, PSME4, ZNF432, YBX3, TYW5, DEMA1, MAN1A1, MCC, INPP5B, RSPH3, RGS14, ASAH2B, PDCD2, PRB1, LRRIQ3, AHRR, LSMEM1, CPB2, TGS1, SUSD4, SLK, PM20D1, SPDYE1, ZNF124, TRIM47, ATG10, TMEM243, UPF3A, ADAMTS19, IQCH, TDRD3, SCIMP, POLR3H, SF3B2, PHACTR4, KLRD1, AEBP2, MYO6, MRE11, KANSL1, ERCC2, DNAJC16, NPHP3, RABEPK, DYNC1I2, SPDYE2, DDTL, ZDHHC11, ZNF568, COL24A1, AGBL3, SGF29, STAU1, TRANK1, SLC35D4, DDX11, FAM227A, OSBPL6, SPON2, EXT2, C11orf42, ABO, CCDC125, BICC1, IGHMBP2, ERICH1, PARVA, NUMB, GSTT2B, GLT1D1, THAP4, ARHGAP27, DPY19L4, RARRES1, SEC31B, POLR2J2, ANKRD18B, PLCL1, SLC46A3, HLA-A, C1QTNF7, TBC1D3D, GALNT18, TTC21A, CA3, NPEPL1, TTC5, MARK3, ZNF429, LDB3, ZBTB1, KNOP1, RGPD8, EBPL, FAM131C, GOLGA6L10, ZNF320, ARL17B, CRYBG3, C1GALT1, VSIG10, LINS1, ACMSD, RAD51C, RNF213, ZNF155, MAPDA, ZNF714, PSMB5, USP47, ALS2, IGLL1, LSS, ADD3, CDC37, PRSS48, CERS5, ZNF670, ZNF260, PRDM5, MYRFL, NTN4, TYW3, CLEC2D, DTNB, HSPA1B, C12orf60, ALLC, CBLN3, RWDD3, XKR6, GLB1L3, LGI4, CEP57L1, MYBPC1, ZNF623, FLYWCH1, GRAMD1C, CFAP97D2, CROCC, CPNE4, RBM6, LY6D, ARNT2, CYP2D6, SCGB3A1, CTSS, PCDHB9, SMG1, TIPIN, MSH3, SAR1A, HMGCLL1, EFHB, MUC4, CD83, TRPV2, LMO7, HECTD4, MCOLN2, OR2T10, MGAM, RNASEH2B, NOC3L, SYN3, ASRGL1, ALOX15, CCDC192, LCN12, GJC1, ATF7IP2, CENPK, PRPH2, BOC, EED, TRIM69, MVB12B, POLI, PIGF, CDHR1, LY6G5C, GRK4, SVIL, ZNF502, ITGB3BP, UCHL3, WDR64, ACOT1, ELOVL7, EPS8L2, TMPRSS11A, CFAP100, SLC30A6, TOM1L1, NCKIPSD, ZDHHC20, GOLT1A, EFCAB5, SPTBN4, TAF1B, RNASET2, AKAP11, PPAT, DDX55, APIP, DNAH17, AFAP1, TPD52L1, LMBRD1, SULT1A2, COMMD6, CDC42, KRABD2, SLC7A6OS, CCDC82, SPATA6L, PTDSS2, GSTM3, CCZ1, TAP2, RHOBTB3, MYLK4, INF2, LLGL1, PILRA, GFPT2, HELB, DCBLD2, PTGDR, SYNPR, GPR161, DAPK2, NAPRT, KDM8, ANKRD10, PCOLCE2, ITGB8, IQCN, PACS1, ZNF587B, CASP7, FCHO1, DEAF1, KRT24, DYNLT5, RRP1B, COLGALT2, NT5C3A, SH3D19, ASPN, LRRC37A2, FLOT1, TMEM163, EIF2AK3, DIPK1A, MRAS, MBTPS1, GPR135, SEC31A, NRG4, C9orf72, CAMK4, IL10RB, RALGPS2, UGGT2, MAPK12, SLC38A8, RAC1, PCED1B, RABGEF1, SDCBP2, TBCD, CLDN4, STAU2, CTSK, SLC3A1, SHCBP1, GYPE, SPATA7, RRAS2, CCDC33, SPDYE21, KLRC1, ZNF254, SYT14, GPR137B, TRIM37, CABCOCO1, FUT8, ELF2, CDHR3, GET1, GAS2, CLIC5, ATF4, CCZ1B, CRYGA, TTC3, DHFR, SLC68A1, LY6H, LIN28B, ITGA2B, MLIP, TARS1, MRLN, GPR171, HLA-DMB, SCRN3, RHD, RSPO4, BORCS5, REELD1, SPPL2A, MGAM2, NMRAL1, COMMD10, ST8SIA3, ZXDC, OCLN, GLIPR1L2, CASQ1, FPGT, TESC, USP40, GARIN1A, HLTF, ZP3, GCFC2, DUSP16, PLEC, ALOX5, HLA-DPB1, SIRAL2, ZNF420, FAM153A, CDK19, GALC, CAST, MPPE1, NFX1, PHLDB3, PTPN12, RASGEF1C, STAT4, CWF19L1, IQANK1, OSCP1, CFTR, ZNF365, HSD17B12, EIF5A, DDX4, LEFTY1, E2F1, SESTD1, TXK, P2RY6, ZSCAN26, NSF, GDA, KLRC2, SAXO2
Column: media-2.xlsx-Data_S15-L6_IT

Genes (28): GLIPR1L2, XKR9, HLA-DQB1, ZNF100, SMIM35, SNX19, TMCC3, CLHC1, ZDHHC21, TMEM163, SIRPB1, HLA-DQA2, JAZF1, KCNN4, ARL17B, SLC7A6, MCF2L, NUP160, BTN3A2, SIRAL2, XRRA1, GNLY, APIP, CA8, SIRPD, PILRB, RGPD8, HLA-DRB5
Column: media-2.xlsx-Data_S15-Micro_PVM

Genes (648): IGLL1, CENPC, PPFIA2, ZNF404, TARS3, DPH1, CCDC149, PIWIL2, RAB11FIP4, SRPRB, TBCA, MGRN1, SF1, RCBTB1, WASHC4, ANKRD44, DDX4, ZFYVE16, KIAA1614, SEPTIN10, PLOD1, COLEC11, ECPAS, LINS1, HYCC1, PILRB, P2RX7, NUFIP2, EEF1AKMT3, PDE7A, CLIP4, BDH2, SPATA7, MAML2, AKIRIN1, TRIM35, FTCDNL1, ESRRG, HEPACAM, APP, CENPP, SLC27A6, WDFY2, MAPRE2, ERGIC3, DDHD1, AGAP1, RAPGEF5, GLIPR1L2, CCZ1, ARHGEF18, ASIC1, CCDC18, USP40, SNX19, ANKS6, MGAM, NUP43, ZSCAN18, SLC8A3, TRPS1, RUNX2, FBXO32, RAB6C, RNF217, WDSUB1, CCDC77, KCNMB4, ATG10, ZBTB20, JAZF1, SYNM, RNF144A, ARHGEF10, CERS5, GSTT2B, PPFIA1, TMEM140, MARK3, ADAT1, ACYP2, SEC23B, GSN, ZDHHC20, ARB2A, FAM167A, ZDHHC11, LRRC8E, ADAM19, LASP1, LACC1, PDE4B, GREB1, ST3GAL4, TRIM59, TRPC4AP, DOCK9, KLKB1, CDC7, UNC79, MAP2K5, RNF213, IGHMBP2, ZDHHC21, SH3PXD2B, LARP6, OAF, ZNF160, SH3YL1, RPS26, LRP1B, ADAMTS16, TTC7B, TULP3, KIRREL3, XRRA1, PACC1, ZNF100, SLC7A14, RBM6, EVI5L, WDR6, H1-3, SHC2, ZNF586, UFSP2, CDH2, SESTD1, GSDME, ASPN, NAALAD2, AGMO, MED4, HLA-DMA, C19orf18, FN3K, PHLPP2, SLC36A1, ZNF430, MRI1, KIAA0930, CKAP4, HLA-C, NAV1, MPZ, TRPM1, COLGALT2, ZCWPW1, FRRS1L, ERBB4, KIF25, APTX, MAPDA, ZP3, SPECC1, SORBS3, C9orf153, GRIN2A, RHD, SPDYE2, RWDD3, KLRK1, NOS1, POLR2F, PEAK1, STMP1, LHPP, ERC2, TRMT10B, LANCL1, AATF, RAMP1, IQCN, PRKCA, CCDC82, FOXN2, MMP24OS, CCDC184, ODAPH, ADAMTS18, CASP7, TMEM220, SPATC1L, CNKSR1, PLD1, OCLN, MSH4, LTBP4, LDHC, C12orf60, PPIE, WDR11, FOXP4, ZNF266, ABCA6, CRTAP, KYAT1, CEP192, GSTA4, CD46, MUC20, PHACTR4, FAM174B, CCDC32, HSD17B13, CPM, DYNC1I2, LAMA2, CDRT4, PSG1, NPHP3, PDE1A, USP45, TDRD6, TTC9C, TRPV4, TMPRSS5, LRRC37A, DGKD, SH3BGR, KNOP1, GSTO2, ABCC5, EIF2S3B, ARHGAP27, BCAS1, LRRC37A2, GPR180, ZNF534, ANO4, EEF2K, ATE1, TRPV1, SERPINI1, ZNF718, TTC23, TECPR2, CPB2, GALNT13, SPTBN1, NSRP1, IQCJ-SCHIP1, FBXL7, RRP1B, ZSWIM5, RGS7, MINDY2, CHRNA5, SEPTIN12, MAF, SUMF1, WNT8B, RGPD8, MSH6, SGIP1, PLEKHH2, LSS, S100A13, TAF1C, ZC3H13, ARFIP1, ARL17B, POMZP3, CXCL16, ADGRL3, SCARB2, FRK, CCDC15, KLRC3, PDCD6IP, PSD3, DLC1, CCDC122, DDX11, LAPTM4B, LLGL1, ZFP2, CLHC1, NBPF1, ZDHHC14, B3GALNT2, CCDC163, FAAH, DDO, PDE9A, AVEN, OTUD7A, PRIMA1, GALNT6, SLCO1A2, RNASEH2B, XYLT2, KLHDC4, UBE2F, POLE4, WBP2NL, STON1, JPH1, GREM1, XRCC5, ATP7B, RAPGEF3, PIWIL4, TNKS, SCT, ZNF347, LIMD1, BAALC, SPATA6, SERPINB1, SIRAL2, NPIPB9, PWP2, PSG5, SLC9A8, PTGR2, GET1, COL28A1, BCHE, TBC1D3D, EFNA1, DNAH1, PEX11G, TSPAN15, TMEM45A, TNIK, TRHDE, PCM1, GCLC, MTREX, ZNF83, POLE2, CLEC18A, CAMK2N1, NT5DC1, CDH20, CYP4V2, PI16, ADCY3, LEPR, GRID2, NEK5, EGLN1, CORO7, CNPPD1, CYBRD1, DPYSL5, DAB1, XKR9, CCDC7, TBC1D2, AGAP9, CRB1, ZKSCAN1, FAM184B, ZSCAN31, TMEM171, NOVA2, C1GALT1, CAV2, EIF2AK2, ARSI, PBX3, ZNF415, PCBP4, FAM221A, BKGD, DSEL, CRHR1, MASTL, PPWD1, MCF2L, DEMA1, PCNX1, SEMA4D, HELB, POLDIP3, DHCR24, STK31, NT5C2, HHATL, FAM171B, SLC27A1, FLNB, ADAM10, BIN3, METTL2B, CIZ1, ZNF334, NSUN6, AZIN2, CD55, ARHGEF7, CASP6, PFDN2, GLDN, TNNI3K, SYT14, DHX35, HHAT, DCUN1D4, SERINC5, CCDC93, ULK4, PPP6R2, KCTD7, CFAP54, SCART1, DNHD1, MLKL, UPP1, SHTN1, ACOT1, YLPM1, NAPG, GPIHBP1, AGO2, SMARCC1, NPY2R, CALN1, AMPD3, EXOSC6, MCM9, S100A1, SCMH1, GMDS, RPS6KA5, CADM2, CD44, FAM120AOS, H3C6, ZFYVE28, NUMB, TPM4, BBS9, SF3B2, JUP, KLRC1, NECTIN3, ARHGEF37, VPS53, THBS2, KLRC2, CSGALNACT2, NPIPA5, PREX2, NBPF3, VRK2, PLXND1, MATN2, IQCB1, PTPN1, ITGAV, SLC35E3, APIP, ZNG1A, MACROH2A2, ABCC4, PTN, CTSK, PPFIBP1, CCNB1IP1, ST3GAL5, CAV1, LPIN1, PROCR, CCDC146, ADAM15, REEP3, PTPN13, SMAD7, APPL2, INVS, CCDC88A, SPIRE2, ASB3, ATP6V1C2, GNRHR, DIS3L2, MMP24, MTUS1, EFHB, LRRC8A, DCBLD2, EPB41L4A, DBF4B, SV2B, FTCD, GNPTAB, TMEM50B, HSD17B12, TRIM2, EXOC2, STX6, NMRAL1, FBXO7, SGMS1, INPP1, HLCS, ARHGEF3, PPP2R2B, CAST, PPP1R21, MYH11, MSH3, CABCOCO1, ADGRB3, SLC38A1, PSORS1C1, PCGF3, NFKBIZ, MET, HDHD2, LRRC8B, NPIPB2, TIAM1, PRKD3, APOLD1, FAM131C, LCA5L, FPGT, RNF34, NEK1, PDXDC1, FLYWCH1, CCDC125, KANSL1, KCNK1, CCDC134, TOM1L1, DNAH6, ADAMTS7, PRH1, BICD1, UQCRHL, UPF3A, KCTD13, ACSS2, MYO1D, SNORC, ZNF253, ITPR2, SYCE1L, CHRM5, NCOA7, PM20D1, NMUR2, USP6NL, TRAF1, TVP23C, ZNF589, EPB41L4B, USP14, SLC38A9, CDC16, COL18A1, SHISA4, VSTM2B, TMEM135, STEAP1B, A3GALT2, AXDND1, HP, KAT2B, TTC3, SDCCAG8, ADAM17, UBE2Z, SOBP, SRA1, CTSO, C9orf72, WHRN, TXNDC15, LDLRAP1, ALAD, C11orf65, CSRP1, CSRNP3, ACSBG1, RABGEF1, LDLRAD3, PDE1C, LIAT1, CR1, VWA7, CEP44, DOP1A, HLA-DOB, FKRP, FZD2, RNF170, DSCC1, ASAP2, CRYBG3, STMN4, IFT80, HNF1A, KCNAB1, CALD1, PRPF40B, RAET1E, WDR70, NOX4, ASTN2, LMTK1, NKAIN1, INPP4B, GPR135, LRRFIP2, PTBP2, DEPTOR, NRXN3, ZNF365, AHR, GABARAPL2, GALNT1, LYSMD4, SAXO2, ANKRD7, SPATA1, SCARB1, LRRC1, SLC4A8, ITGB3BP, PSRC1, DHX32, LRRIQ3, MFSD12, TMOD1, UTP20, ARL17A, NMRK1, PPP1R3B, CTTN, TBCE, MYO5A, ADAMTSL3, ZNF429, PPHLN1, RAB27A, MPPE1, DDX25, DCUN1D2, DRC8, STX19, NRXN1, C1QTNF7
Column: media-2.xlsx-Data_S15-Oligo

Paper: PMC10983939 (part 2 of 3)
